Gene lists read by software from the paper's tables and supplementary files (Rummagene). Names were converted to human gene symbols, whatever the organism studied; row order is not kept.

Genes (1514): LONRF2, CHD9, UBE2D2, KCNIP1, ARID1B, NHSL1, PPIL2, NDRG3, NT5M, TEX11, PLOD1, DDX50, ZNF573, ARHGAP26, CENPI, GPR160, MAST4, NXN, FHL2, WWOX, TBX10, GOLM1, RHBDD2, RTF1, CRYBG2, KPNA6, HDAC1, TOM1L2, CDK12, GON4L, RBMX, ODF2, DNAJB6, UNC79, SPATA17, MROH5, MRPS31, TMEM201, TPRX2, BSN, SZRD1, PKNOX1, DMTN, MAD2L2, NPAS3, PRKAR2A, SPNS3, SEZ6L, RYR1, ZBTB35, ART5, RNF130, DCLRE1C, CHAF1A, TMCC1, PSD3, WWTR1, TRAPPC2, WDR44, CELSR1, ASPH, JADE1, RECK, SIGLEC9, PLAAT3, PDS5A, EFCAB6, CNTN4, PPP6R2, ANKRD55, SULF1, NIN, MBNL3, SRPK2, XPO5, CRYBB1, MBTD1, INTS14, RAB11FIP3, MOV10L1, UNC13A, B3GALNT2, GATA3, HEATR4, PDE6A, ANK3, ZNF845, ZER1, ANKS1B, F13A1, ZSCAN21, MTPAP, CTSZ, MCCC2, UPK3B, PI4KA, PPP1R16B, BNC2, TOX2, NUP93, PKIG, OPA3, PSMA1, SH3D19, CNOT6, GALNTL6, AVL9, EAF2, PDZD8, MMP16, CNTNAP2, CEP192, RBM47, ZBTB21, GCNT3, MOB3A, ATL2, MAP4K1, C2, SLC17A6, TMIGD2, EPS15, MBD3L1, PIEZO1, NSUN6, RAB11FIP5, RRP12, IDE, CYB5B, PARP11, SORCS1, GSDMB, CFAP97, NCAPH2, TXLNG, TLE6, PBX3, SPG7, OPA1, GIPR, CMYA5, KCNQ3, METTL9, MAP4, TUBA1C, DCLK3, NUDT5, SKAP1, GXYLT1, TMEM245, SNX25, STOX1, TXNRD1, SULT2B1, TRIM63, LONP1, PRUNE2, LIN52, HSD17B12, SLC20A1, CTTNBP2, RNF126, STOX2, SMIM20, DDA1, CFAP299, SCAMP5, FILIP1, NCAM2, GFPT2, ANO3, FLYWCH2, ADGRG5, SYT13, NAV1, PUS7, ZNF541, GTPBP4, TENM3, ST18, CARD11, RAB30, PTK7, ATP9A, EIF3D, MAU2, REV1, ZNF429, CCDC81, MRPL27, KIF13B, ORC5, MTA3, KATNAL2, MRTFA, TJP3, CFAP300, ATXN7L1, GINS2, COL13A1, ALPK2, FSTL5, LRP11, NCOR2, APP, SRSF5, UBE2R2, MEI1, TMEM229B, GMDS, YARS2, NLRP9, RPS6KC1, LAX1, ATP8A1, CPT1A, ACTN4, NOS1, TAB1, ULK4, ITGA8, KLHL27, CDC123, PCCA, UBR1, TRIM71, PIP5K1A, TMEM51, BCAR3, FLNB, SLC28A1, MIB1, NFATC3, TAOK1, DPY19L4, CLIP1, NBR1, SNTA1, THSD7B, PRPF8, RIF1, DNAL1, FRMD3, ADAMTS4, ELOVL6, CUX1, RGS10, TECPR2, GTPBP1, EDEM2, LRRC37B, UBAP2L, EARS2, ARHGEF10L, MEF2A, GPR139, TMC5, RPA1, ARHGAP21, SCAI, ADCY5, EML6, TPCN1, SDHAF4, ZNF778, ZNF609, USP6NL, PEPD, HLCS, LUC7L, DEAF1, SH2D4B, TACO1, ABCF1, BPNT1, MEOX1, INSR, MAML2, ZNF28, CDH9, NIBAN1, NGEF, PEBP4, DSCAM, ARL5B, BTBD7, ARHGAP10, LGR6, BCAS4, CD320, PIGL, SIRT5, ZNF483, STK24, LATS2, RGS20, WDR47, CLSTN2, PTPN2, CLASP1, RAF1, SEMA3A, KCNH1, FAM177A1, CIITA, ADGRE2, FUT8, RAB6A, PTPN12, FOXK2, SAMD3, PSIP1, SLC7A7, COPRS, LIG1, AUH, SLC35F1, PDZRN3, SMG7, MBNL2, SLC25A20, TSLIG1, FBXO47, INTS8, RNF216, KASH5, SIL1, C6orf132, PDCD11, UNK, METTL2A, CARD14, SEL1L2, MRPL10, RHOD, YAP1, CFAP263, MORF4L1, NDUFB5, AFF2, MPP7, BPIFB1, MYO1D, TVP23A, BCL2, STK32B, ZZZ3, CYP17A1, ENOSF1, XPNPEP3, SETD7, CEP63, OIP5, MFHAS1, SGCD, MACF1, PACS2, SHFL, MSI2, RAB10, SNAP23, TTC23, AOPEP, CDC42SE1, STEEP1, ADCY2, PFKFB3, EVI5L, ZNF33A, PRPSAP1, SMAD3, RBFOX1, CECR2, RNF168, TRMT1, LHPP, TTC39B, ACBD5, CDKL1, RXRA, POLE2, PAFAH1B1, MTHFD1L, PGAP4, BRCA2, MKNK2, RNF213, SENP2, ADAT1, CHRNA9, TMEM132B, NCOA2, STK25, SLC16A1, TMEM181, ACOT7, NPLOC4, RNF157, TNFRSF8, KDM3B, MAD2L1BP, MAP3K13, SCARB1, ZAN, TMEM219, LIN28B, YIPF2, SETD1A, CXCL16, EZH1, ZNF652, NCOA3, TBC1D9B, MYH13, COL4A4, TTLL6, SNX8, NME5, SPATA45, SLC2A8, ABCC1, STK38, SSH2, NISCH, CTNNA1, PLS1, NLGN1, HPN, MYO10, AP1G1, CBL, CA8, MLLT10, WBP1L, TNXB, CRTC1, CASZ1, BTF3L4, ANKRD16, PRPSAP2, KCNIP4, BPTF, SH2D7, SYT16, SMOX, PGM2, PIK3R3, LRRCC1, TOMM70, SH3KBP1, FOXP1, SFXN5, PDPK1, RPL39, NTAQ1, ADCY3, KCNK9, TATDN3, RAB3B, NFXL1, GREB1, BDP1, FAM114A1, PPARD, SEC24B, TSC2, TTC3, RNF4, ARL17B, SCFD2, IGF1R, NWD1, NAALADL2, AAR2, STARD9, PFKP, USP37, LRIG1, MAEA, ZNF585B, RLIM, SQSTM1, JMJD1C, ABHD18, CCDC9, CATSPERD, CLYBL, PPP2R5E, SBNO1, RYR2, SBF2, ADAM22, PTPRD, RGS7, EFCAB12, TRPM6, FAM161A, LIPH, MCM8, ANO10, DISP3, RADIL, SVIL, USP48, SFI1, PCBD2, NEDD4L, SGCZ, UVRAG, PDE8A, KIAA0319L, ZNF83, UGGT1, MINK1, GPBP1, NPHP3, NUCLEOLIN, MYH9, MTHFR, FHOD3, GABPB2, FBXO27, NIPAL1, WDR62, ASH1L, BLM, UBAP2, PTPN7, IPCEF1, PGBD5, RCC1, GSDMC, NIPA1, TPX2, SRP9, AGPAT3, PKN1, FGF14, RNFT2, BACE1, PPIG, ODAD3, ZNF398, AGPS, DNAH11, SLC4A7, TAF8, PADI3, ZMYND8, MINDY2, CNTNAP5, NFIC, PCSK7, PKD1L2, C1S, DAGLB, PARP15, ZNF600, KRABD1, ANKRD24, HIF3A, TLK1, PRKCA, NANOGP8, ELFN1, C16orf96, CCND3, LARP4, DCAF12, CAMTA1, DYNC1I1, ZFHX3, KANK4, CCDC88C, EDARADD, ZC2HC1B, TRAPPC12, RYR3, ASCC2, MAP2K5, PRRX2, SIRAL1, MEIS3, GRK4, ZNF155, ENTREP2, CREBBP, PC, PPP1R14D, ROR2, LRRFIP2, RBMS1, OSBPL10, PPFIA3, SNX4, RFLNA, KXD1, TBC1D25, ZNF37A, ARRB1, PLB1, LAMA1, TGFBR3, PLCB1, CDK7, TMEM132D, ESR1, OPCML, RPS10-NUDT3, CATSPER1, ADSL, EPHA4, VPS35L, ESRP1, CCDC125, HYCC1, TMCO4, ACVR1C, ZNRF1, MMP28, BRF1, GTF2E2, ATRN, RCN3, ADD3, CMBL, CATSPERG, MCTS1, ESR2, CTNNA3, UBXN2A, CDH3, CDKAL1, ZNF19, PPIL3, QRICH1, BLTP3B, DEPDC5, KLHL21, KCNK10, FAM234A, SDCCAG8, RHOA, PDE6G, ZBTB44, RBPMS, ADNP, MYH10, USP16, SAMD14, CPAMD8, METTL3, AEBP2, SPI1, CDCA2, YPEL1, ZNF280B, CIMIP2A, ACSF2, DUSP3, CELA2B, UBE2V2, FEZ2, GK, KLHDC1, CACNG2, SLCO3A1, CSMD1, TDP1, FRMPD3, DPYSL2, AGAP1, USP49, TMEM44, SPDYE3, SIM2, IQCB1, MXRA7, NMRAL1, ADGRA2, ASIC2, GPATCH4, LTBP2, ANKRD27, PNKD, CRLF1, DNAJC17, ZNF76, FOXK1, ETV3L, PBLD, ANKRD44, SUMO1, LAPTM4B, PLEKHG1, FBXO42, KHDRBS2, MYRFL, PHF20, UBE2G1, GAS2L3, DDAH1, NDUFA10, DENND5B, C12orf76, CTBP2, NSD1, PDZD2, UTP11, SAP30BP, FNDC1, ZNF724, PRSS57, KIF13A, UBE2E1, GRB2, DYNC2I1, SYCE3, AGBL4, TBC1D9, OXR1, SLC18B1, POLR1B, ERAP1, SLA2, FAP, PIBF1, ARIH2, ECE1, NT5C2, PTGES3, FAM171A1, C1orf146, LARP4B, FARSA, ERMP1, TOGARAM2, SRL, NAA15, LRRC4C, GIP, JUP, RAB28, CELA3B, NPRL3, PEX14, HIP1, PDE4A, KCMF1, KANK3, GALNTL5, YY1, DPEP1, DGCR2, AK2, CMKLR2, PACRG, AHR, WDR76, LIAS, ADAMTSL3, MKLN1, MIER2, AIFM1, SETD2, MELK, TMEM120B, NBAS, BMPR1A, FBXL19, ESRRB, GAREM1, NRG1, ZDHHC14, OGG1, C7, SCG3, TBCD, DNAH5, MGRN1, TECR, RILPL2, RFC2, SACK1D, CRYL1, DLG3, DCLRE1B, KCTD2, MITF, PHACTR4, EHMT1, GNB1, CORO2A, GOLGA5, CNR2, DPY30, PTDSS2, WDR5, HEG1, CP, KPNA7, VMP1, ACACA, FRMD5, RPS6KB1, PCF11, RAB38, DNAJA3, PTH2R, LRRC34, ABR, CNST, TYW1B, ARHGEF3, ACTR1A, PGAP1, ERC1, COL26A1, TUBD1, ANKRD28, ADAMTS18, EXD1, ACTR2, CLNK, CAPZB, RNF38, CKAP5, RUVBL2, KSR2, CNOT10, PLXNA4, PARN, ABCD2, MED1, ACVR1B, KIF3C, SAE1, DNAJC12, PLAC8, GABRA2, FHAD1, ACER2, FERMT1, CENPH, MCTP1, SNX9, ZNF556, WDR70, SDK2, SHANK2, SPATA7, GGA1, HERC2, NEGR1, WDR7, ZNF765, CLBA1, PPP3CC, LYPD6B, C2orf92, MBP, CUX2, ALG8, ZNF276, NEK8, HEATR5B, PLIN3, TFDP2, LRRC8A, NOLC1, CLCA2, PDCL, CDC25A, EEA1, RASGRF2, FCGBP, PRR14L, ECD, THRAP3, COQ8A, FRMD4A, TM9SF4, MED15, TP53BP1, FAM20B, SPIRE2, KMT2C, VWA5B1, EHBP1, MTO1, DGKI, ZNF611, CACNA1A, IPO9, SEC14L1, TACC2, MYO1H, PTPRT, BCAS3, FXYD7, KCNMA1, HMGXB4, TRAPPC8, WDR59, ASAP1, COL14A1, ARNT, INPP5D, LITAF, NCEH1, OSBP, ARL15, ZNF606, SIDT2, NCOA6, TTLL1, TCEA2, FAM178B, ATP6V1C1, TMEM94, XRCC6, LARGE1, PSPC1, HECTD1, FAAP20, HLA-DQA1, TPD52, ELP1, KCNN3, KCNIP3, EP300, TADA2A, ST6GAL1, COL25A1, PAN2, SDK1, SF3A3, DPP6, PPARA, SNX29, PASK, DNAJC5, TANK, AGBL2, VSX2, XKR3, CDC42BPB, SLC13A4, AASS, PAK1, SOS2, POLQ, ADAMTS2, TBXA2R, ZBTB46, GRID2IP, NUCB2, PIK3C2G, CCT3, CNGA4, CEP55, SCAP, SMAD6, SLC35D2, ZNF766, UBE2H, PXDN, SLC30A9, H2AC6, ANO7, UNC13C, DNAAF9, GREB1L, IL20RA, STK10, CARS1, GGCX, FLAD1, RIMS2, GIGYF2, DR1, CCNY, EXOC6B, CACNB4, NKAIN1, NMNAT2, CEP104, TMEM38A, KIF11, SPTAN1, LRMDA, ADAMTS17, ARSG, KLRD1, DNAI3, PRPF3, CTNNBIP1, INTS15, NMNAT1, PALD1, AARS1, C8orf44-SGK3, TESK2, PADI6, MMP20, USP34, MAPK10, FAM174B, MUCL3, ADAP2, SUN5, CLSTN1, SH3GL1, BCL2L13, MADD, DENND1A, ILRUN, LTAP1, CRYBB2, ZNF135, PLA2G4C, GALNT17, GLB1, ZNF500, USP7, DUS2, NID1, EZH2, AKNAD1, VPS72, NDUFA3, DOCK11, MPHOSPH9, NUP188, HSPA12A, IL1RAPL2, AP2A1, TXN2, TPRG1, SELENOV, CAMK1D, TRIM14, SLC35F2, AKAP19, NFAT5, ARMC3, SEMA3C, ERGIC1, POLK, GARRE1, SLC9D1, GLI3, EHD3, UEVLD, TGFB2, SNTG1, PRKN, SLC16A2, RAP1A, KLRG2, HNF4G, MAML3, SH3GLB2, EMILIN2, GDPD1, AJAP1, PLIN4, POU2F1, POLE, PXN, AFF4, GAGE1, OSBPL2, ACER1, NALF1, DCAF1, TSTD3P, P3H2, GPHN, GSR, KIN, DMWD, KIAA0319, LAMA3, WSCD1, ITPR3, PIKFYVE, USP43, CFAP43, CASP8AP2, DLG2, AP2A2, TRIM62, ABHD12, MICU1, ENPP6, MAP6, PDPN, URB1, FTO, ATP10A, SNCB, CHEK2, SKI, TRAPPC9, KANSL3, SIRT1, LRRTM4, FLT1, KIF2A, SORT1, EIF4E2, TRPC1, SYNE1, NTM, APBB2, SYN3, DENND5A, MAGI1, ELL, TNS3, SMIM19, ALDH2, SNRPN, ENTPD5, ELOC, TBC1D8, MTOR, TIPRL, MCCC1, APBB1, FMN2, MUC19, AKAP13, IFT56, ZMAT4, DPP10, PUM1, CNTN5, DNAJC1, ACSM4, VSIG10, CFAP54, SEMA4B, PDE3B, TOP3A, ODF4, PHACTR1, GATAD2A, CNGB3, TCF4, BRCA1, FAM3A, ABTB3, ATPAF2, SHROOM2, WDR48, FGD3, SPEN, PARD3B, GRIK4, RAD9B, HS6ST2, KIAA0825, CTNND2, RNF220, C1orf141, OLR1, LDB2, USP54, NPAS2, RERE, MYOM1, LIN28A, DOCK3, UBTD2, SGMS1, MKKS, RPF1, TRAP1, NAV2, NUB1, NLRP2, JHY, SETDB1, CYP20A1, PRR5, CCDC62, ANKRD17, FMR1NB, MST1R, PXT1, KCNC4, PTPA, AP4E1, PCGF3, GRAMD1B, SLC25A17, ZNF566, RAP1GDS1, ZNF143, TLL2, LRP5, FANCA, ZNF675, RFLNB, ACO2, MYRIP, SLC35E2B, DRC9, ABCA8, GNG7, ZNF536, DENND2A, RCOR1, SLC1A6, PTPRA, SPG11, C5AR1, INPP1, CSTF3, HHIPL2, UBR3, PPP2R5C, LCK, SOX5, SENP5, PCSK5, ARID4B, SERPINI2, CTU1, PACSIN2, SLC33A1, LDLR, LSM6, GET3, MCTP2, PCYT1B, SMAD1, VDR, PARD3, PBX4, PRIM2, CDH1, SLC39A10, NIBAN2, GRIK1, ZNF236, AFG2A, RELN, ESCO1, HAGH, NELL1, MLH3, NSMCE2, RNF41, MARVELD3, CNBD2, ZBTB43, MTFR1L, FIG4, IL2RB, EFR3B, PRKACA, DNAJC2, LYN, D2HGDH, COL24A1, RALYL, TRIT1, PTGIS, MTF1, TEX14, HIC2, COG4, KIFC3, AP1B1, MPHOSPH8, ARMC2, SLC2A1, PHAX, SRGAP3, AFF3, DHX8, LZTFL1, GALM, PIK3CB, PRELID3A, MYO18B, CHRNA6, DDX55, MVB12A, ATP8B3, MAP3K19, BRIP1, POPDC2, RREB1, ZNF681, VAPA, ALG13, TTI2, TRMT9B, ZSCAN2, ARID3A, AQP7, FBXO11, ASB7, CALN1, COL4A3, CCDC68, SLC24A4, ATF7IP2, TMEM266, CAGE1, NIBAN3, ATP2C2, FAM227A, PDE6D, GAK, BUD23, TTC28, SNRPD1, R3HDM2, MARK3, RILPL1, ZNF420, ZNF85, PSAT1, MRPL22, EIF2B3, AVEN, RIMKLA, ARSJ, MAP3K11, PPEF2, TEKT1, GOLPH3, PDE7A, LRP1B, CDK14, CCDC146, FREM1, STX8, PPP1R16A, CPVL, FERMT3, FAF2, CTNNA2, ATXN2, TMED10, LAMA5, ATP2B2, EXOC4, RGS6, ZNF90, IGFBP7, COPS7A, PRKCI, TNPO2, MTDH, VGLL4, PPFIBP1, NMT1, RPTOR, NUP153, PIEZO2, RAD51C, PPP1CC, HRH1, TUBGCP3, ALDH9A1, NUP98, SMIM13, HNRNPR, SEC23A, CMIP, FAM169A, SPPL3, CD226, PDSS2, AOC1, GAS7, ELAC2, RTCA, ATAD5, PLEKHA7, RSPH6A, MFSD12, KATNA1, SLC8A2, LBH, GRIA2, P2RX4, LARS1, LAT2, LRRC56, TANGO6, DAND5, IFT25, TIAM2, EDAR, PLXDC1, MAP2K1, WDR88, GMPS, RACK1, GPR107, METTL6, SNUPN, CIROZ, CELF5, CNTN1, FAM222B, SLC9C2, CD2AP, LDLRAD4, LRFN2, PALS1, PRKCE, RTN4RL1, ABCC4, CLOCK, PKD1L3, TMC7, SYTL2, PRODH2, MYPOP, SIGLEC1, SANBR, LYPLAL1, GABRG3, LSG1, HOOK2, VPS53, MIGA1, CLMP, ACAP2, AFAP1, HPSE2, SMIM47, EIF2B5, ULK2, ROCK1, ZCCHC10, EPHB2, RANBP10, ITFG2, MORN3, LGI1, ZFYVE28, TBXAS1, PCGF6, KDM4C, DHTKD1, ELMO1, COG6, RC3H1, HMG20A, MYH11, USP28, KIF1B, SLC44A3, YEATS2, HIPK4, DNER, DOP1B, SLC71A2, PITPNC1, ESPL1, SMPD4, PALM, COL22A1, LRRK2, GTF2I, DDHD2, UBR2, ANAPC5, KLC4, NR6A1, FAM241A, WNT5B, PTPN5, RHPN2, GLS2, CAMK2D, TMEM87B, KAZN, LHFPL6, CMTM3, GDA, GNA14, RPRD2, COG3, NVL, RAP1GAP2, ZNF317, RGS8, ZNHIT6, EPC1, GLT1D1, FIRRM, DYNC2I2, KYAT1, IHO1, AKAP12, FLACC1, BBC3, ACSL1, WWC2, AHCTF1, BRD4, ATP6V0E1, LMBR1, ELAPOR1
Column: 40246_2018_170_MOESM16_ESM.xlsx-combined_whole_genelist-Table_S12_List_of_genes_harboring_SNV_mutations_in_B-N-P-T_tetra-sample_cases
Caption: and LIHC samples. SNVs recurrent in 4 out of 12 cases were detected for **16**  Table S12. List of genes harboring SNV mutations in B-N-P-T tetra sample cases. (XLSX 317 kb)

Genes (1506): GRID2IP, EDARADD, MARCHF5, SDK2, MAPK10, SPDYE3, CFAP263, TMC5, NPHP3, NTAQ1, PXT1, CLIP1, ENOSF1, NGEF, HLA-DQA1, TAB1, PIK3CB, ANKRD44, SYT16, LRP5, CFAP300, LSG1, CD320, ESCO1, ZCCHC10, TBCD, PRKAR2A, SMG7, GREB1, WWOX, SLC20A1, RAB38, TACO1, SEMA4B, ECE1, RCOR1, ESRP1, FUT8, HEATR4, MYPOP, POLQ, AUH, MYO1H, FERMT1, ABCC1, RNF157, FILIP1, MMP16, CENPI, CXCL16, PSPC1, PKNOX1, HAGH, SHROOM2, CD226, SHANK2, ANK3, PIK3R3, STOX1, PSMA1, NSUN6, FMN2, CYP20A1, TTC28, LAT2, RPRD2, SOS2, NUCLEOLIN, SACK1D, ADCY3, AK2, SPG7, KHDRBS2, CMKLR2, TCEA2, ATP6V0E1, MYH9, GIP, HEATR5B, PCSK5, EIF3D, RANBP10, AKAP19, BMPR1A, ZNF155, SEC24B, MTHFR, MUCL3, DCAF12, FLNB, ACO2, SORCS1, RC3H1, DDX55, CYP17A1, MRPL22, PRPSAP2, TRIM14, F13A1, ZDHHC14, MPHOSPH8, MEI1, YPEL1, MITF, NRG1, C2orf92, DENND5B, PDZRN3, GALNTL5, VPS53, CLNK, EPS15, INPP5D, TMEM94, IDE, SETDB1, RAB30, RCC1, SEC23A, AKAP13, PAN2, ELAC2, RREB1, ABCF1, PALM, MLH3, TRIM71, HSPA12A, SYT13, GGA1, SIGLEC1, EFCAB6, DCAF1, EXD1, CFAP299, NBAS, SULF1, IPO9, TRPM6, ARL15, DYNC2I1, KCNK10, RGS6, YAP1, SNUPN, LRIG1, PCF11, CELA2B, TRIT1, CRYL1, IPCEF1, PDE4A, LRP1B, EIF2B5, MYRFL, DPP6, FAM222B, FAM174B, CACNG2, ROCK1, MCTP1, MCTS1, MSI2, GNA14, CEP63, ARMC2, NUP188, TRMT9B, CEP131, USP6NL, AOPEP, CHAF1A, FHOD3, LDLRAD4, PARN, KYAT1, PSIP1, SEC14L1, EIF4E2, PIEZO1, TPRG1, ATRN, SAP30BP, CDK14, PTGES3, PBX3, TBXA2R, DDX50, DR1, HNRNPR, FRMD3, ZNF37A, ADAMTS17, ANKRD28, NUP93, LARGE1, RBMX, TMEM87B, PPARA, PARD3B, PTK7, SELENOV, MYO10, ZC2HC1B, PHACTR4, TBC1D8, TNFRSF8, NAA15, ST6GAL1, DUS2, FGD3, VSIG10, SLC35D2, LBH, GSDMB, SRL, WWC2, TMEM51, LMBR1, VAPA, ZNF609, SH3GLB2, PRKACA, NIBAN2, NDUFA3, SNTG1, RELN, BNC2, MIER2, SPIRE2, MKKS, SDK1, OSBP, ACER1, TCF4, MBTD1, KPNA7, SETD1A, ZBTB35, CTNNA3, DNAH5, MAML3, UBE2D2, CCNY, ST18, SUN5, ZNF483, PLIN3, KLRD1, TUBGCP3, PASK, RHPN2, ZNF76, NPRL3, ZNF536, PIEZO2, P2RX4, RYR3, ZNF143, ATP6V1C1, RILPL1, ANKRD16, PTPRD, CATSPER1, MYO18B, BLTP3B, LRFN2, CNGA4, NAV1, ASPH, NUB1, DRC9, DPYSL2, CMBL, EXOC4, OIP5, TSLIG1, KCNIP3, PPFIBP1, NCOA2, KAZN, COL22A1, NMNAT1, KCNMA1, PPP1R16A, CLCA2, CTU1, HEG1, WWTR1, LRRFIP2, GPHN, GPR139, VMP1, PHACTR1, TMCO4, ALG13, APP, CAMK2D, SORT1, ABHD18, BPNT1, RPL39, CACNB4, PLB1, OPCML, FAM20B, CARD14, PRR14L, ALPK2, AGPAT3, NFAT5, GDA, CRYBB1, LZTFL1, LDB2, ENPP6, SETD7, SAMD3, ACSM4, ACER2, DOCK11, ABCA8, ELAPOR1, SCG3, HLCS, UNK, C1orf146, ZNF606, LCK, LOC102725191, SLC35F2, PSD3, DEPDC5, SLC2A1, WDR62, TGFB2, MBP, HMG20A, TRAPPC2, MPP7, TRAPPC8, XPNPEP3, GALM, DHTKD1, GPBP1, SLC9D1, PCGF3, GALNT17, PC, SPNS3, MEIS3, ADAP2, ZNF600, RRP12, KDM3B, ASCC2, OXR1, AIFM1, SYTL2, FOXP1, PACSIN2, NEK8, SNX25, BDP1, CECR2, CTTNBP2, JUP, GK, PTPN12, ERMP1, ZNF33A, SMOX, DPEP1, COG6, UNC13C, TRAPPC9, PLXNA4, RPA1, CKAP5, LAMA5, ENTPD5, CMYA5, OPA3, RAB11FIP5, TBC1D9, CTNND2, KCMF1, XRCC6, NCAPH2, CCDC88C, SAE1, CRLF1, KANK4, SRPK2, NELL1, USP28, COPRS, RNFT2, GSDMC, SLC16A1, MCCC2, NFATC3, DHX8, METTL3, GET3, CARS1, FBXO42, MAP4, SZRD1, MOB3A, TTC23, SIRAL1, ADGRA2, RTF1, REV1, ELOC, PBLD, SOX5, MORN3, YIPF2, LGI1, TBX10, AFG2A, NPLOC4, COL25A1, CBL, C7, USP37, KIAA0319, NUDT5, FLT1, LRRC34, TRIM63, ZNF681, PGBD5, NUP153, NHSL1, ZNF765, ELFN1, CNR2, TRAP1, GNB1, EFCAB12, EML6, FAP, NFXL1, FREM1, ZNF28, CSTF3, CCDC125, DLG2, NMRAL1, SMAD6, TFDP2, RNF220, AASS, PRIM2, TRIM62, RIMKLA, POPDC2, LARP4B, CATSPERD, MIB1, DNAAF9, TMEM245, ANO10, BCAS4, ATP8B3, MAGI1, KLHL21, PDE6D, SNX9, COL26A1, RASGRF2, FBXO27, NME5, HMGXB4, USP34, CNBD2, NCEH1, MYH10, SETD2, ITGA8, COG4, LATS2, RIF1, PTPRT, ARID4B, ELMO1, BCL2L13, CDH9, PTPA, TAOK1, ZNF566, CASZ1, UNC79, EZH2, KMT2C, DNAJC1, CDCA2, TOMM70, WDR88, LIN28A, ASH1L, NID1, ANKRD27, CAMTA1, MRTFA, DOP1B, DDAH1, CCT3, EIF2B3, MMP20, AGPS, IGF1R, SFXN5, POU2F1, NOS1, GDPD1, PLIN4, GLB1, SRSF5, PRPF8, TUBA1C, VPS35L, ANKRD17, DGCR2, DNAJA3, PTPRA, MYO1D, SH3D19, BUD23, SLC44A3, PCGF6, PLA2G4C, ZNF652, ZNF276, UBE2R2, C1orf141, CEP104, CELF5, MROH5, FAM227A, TXNRD1, BRD4, MCTP2, KIF3C, PPP1R16B, KCNH1, PRPF3, PTPN7, RNF38, DYNC2I2, PPEF2, MTFR1L, ELP1, ADAMTSL3, PEBP4, MAP6, PRUNE2, GOLGA5, PXDN, NTM, ADGRE2, PLAAT3, AGAP1, KATNA1, TPRX2, ACSF2, NUCB2, PLEKHA7, RBMS1, ARHGAP21, PADI3, AGBL2, PDPN, TEKT1, TRAPPC12, XPO5, KIF2A, PBX4, MAST4, SBF2, COL4A3, PGAP1, FANCA, PPIL2, COQ8A, ZNF675, GAREM1, ADAMTS4, ANAPC5, PDPK1, DCLRE1C, TMEM132B, STARD9, INPP1, CHEK2, AP1B1, KIN, WDR47, FOXK1, RAP1GDS1, GNG7, STX8, SLCO3A1, TLK1, STK25, C6orf132, SLC28A1, GLT1D1, RALYL, MXRA7, MLLT10, ODAD3, BRF1, STK24, BACE1, SNX4, SPTAN1, PLS1, DUSP3, GATAD2A, ZNF556, METTL2A, FARSA, RNF4, NAV2, SEL1L2, TNPO2, SANBR, SBNO1, ALG8, COL13A1, PIP5K1A, TTLL6, CAGE1, ILRUN, PARP11, SH3KBP1, ZBTB43, PIGL, CNTN1, TMEM181, FRMD5, APBB2, RACK1, FLYWCH2, RAB6A, AARS1, GATA3, COL14A1, AQP7, PLXDC1, DAGLB, AFAP1, SENP2, GLS2, YY1, WDR59, CDKL1, ART5, SEMA3C, ANKS1B, MEF2A, PCSK7, RBFOX1, PDCL, TLL2, NIN, MKLN1, DPY19L4, CDC42SE1, OLR1, TBC1D9B, KCNN3, ACBD5, TMEM219, ATF7IP2, TDP1, AP4E1, SH2D4B, RAP1GAP2, RAB10, SUMO1, ULK2, ARSG, MED15, MRPL10, WNT5B, HOOK2, CEP192, EMILIN2, NBR1, MOV10L1, PRR5, SNAP23, HS6ST2, CIITA, KCNC4, NKAIN1, RSPH6A, RGS10, ZNF541, WDR48, MTARC1, DNAL1, SIDT2, KIF11, RERE, CRYBG2, ODF4, MAP3K11, CCND3, MRPS31, ZER1, PPIG, SLC25A17, BRCA1, RAB3B, PITPNC1, ARID3A, SYN3, SHFL, RAP1A, HDAC1, AKAP12, KIF1B, UNC13A, PDSS2, TMEM120B, GRIK4, SH3GL1, ELL, LITAF, LDLR, PKIG, MIGA1, MAP2K5, CAPZB, PLOD1, FLACC1, DENND1A, ARIH2, CELA3B, CNTN4, GLI3, ZSCAN21, AP2A2, LARS1, KCNIP1, WDR5, PDZD8, GAK, RLIM, FAM169A, GABRG3, PCYT1B, SYCE3, GFPT2, ABHD12, UBE2E1, EP300, TTC39B, MAML2, TMEM44, ERC1, DDHD2, PRSS57, TOM1L2, MAU2, TMEM38A, ADAMTS2, RNF130, MARVELD3, SF3A3, RBPMS, RNF216, SMIM13, ANO3, CDC25A, FRMD4A, MTF1, CAMK1D, PRPSAP1, PIBF1, ATP8A1, RHOD, WDR7, UGGT1, SGCZ, PACS2, MGRN1, COL4A4, LRRTM4, MED1, DNAH11, FHAD1, EDEM2, KLRG2, IFT56, CFAP97, NIBAN1, GREB1L, MYOM1, PRKN, MTPAP, RHOA, DENND2A, GTPBP1, PLCB1, GRIA2, EPHA4, PCCA, WSCD1, TANK, DMWD, TP53BP1, LRMDA, TMEM229B, FAM161A, DNAJC2, NPAS2, ROR2, PPP3CC, LYPD6B, UBR3, POLK, DDA1, NAALADL2, TMC7, UBAP2L, GMDS, AFF4, DGKI, TENM3, NPAS3, SLC30A9, CSMD1, GIGYF2, MAP3K19, LARP4, LRRK2, LSM6, CFAP54, FAM114A1, XKR3, URB1, ESR2, UBAP2, USP43, PEX14, UPK3B, PLEKHG1, EHD3, HSD17B12, SCAI, ZNF317, CFAP43, IL20RA, ATXN2, LTAP1, PSAT1, ARL5B, DISP3, DMTN, GAS2L3, LUC7L, LGR6, ZNF420, RUVBL2, RGS7, TATDN3, PRKCA, CA8, SPG11, GPATCH4, CNTN5, CYB5B, APBB1, BRCA2, OPA1, NDUFA10, ASAP1, TVP23A, CEP55, MVB12A, TTI2, LIN28B, NDRG3, COL24A1, SNCB, SLC39A10, ALDH9A1, HIPK4, ADCY5, PHF20, SEMA3A, SKI, FOXK2, AOC1, LYPLAL1, ADNP, SLC33A1, IFT25, FAAP20, CLOCK, CCDC68, ZFYVE28, PHAX, SLC18B1, PRRX2, RYR2, AAR2, LONRF2, CUX1, TXN2, AGBL4, LIAS, DPP10, PFKFB3, SLC24A4, KLHL27, SLC2A8, CCDC62, GAS7, CDC42BPB, RGS8, ZBTB46, C2, CTSZ, ZNRF1, RAD51C, DEAF1, KATNAL2, TMEM201, ABTB3, MPHOSPH9, WBP1L, TMEM132D, ADD3, SNTA1, PPP1R14D, MTHFD1L, RPF1, UBE2H, CORO2A, AFF2, SDCCAG8, HYCC1, SSH2, ZNF135, RNF213, SLC7A7, SPEN, EFR3B, METTL6, TAF8, FAM177A1, PPFIA3, EPHB2, ITPR3, KCNK9, GCNT3, IL2RB, EHBP1, TMIGD2, UTP11, CNOT6, HNF4G, PIKFYVE, SULT2B1, ACVR1B, VGLL4, TXLNG, SLC25A20, YARS2, JHY, LRRC8A, LIG1, ERAP1, ZSCAN2, NT5C2, PTH2R, SCAP, STEEP1, METTL9, NCOR2, ARHGEF10L, GGCX, MTOR, NUP98, AVEN, IL1RAPL2, PGM2, UBXN2A, CTBP2, TTC3, PKD1L2, PRELID3A, MTDH, TPX2, LONP1, ATL2, CREBBP, PNKD, CELSR1, ARHGAP10, SLC1A6, RTCA, TRMT1, MICU1, DYNC1I1, PTPN2, USP16, CMTM3, DPY30, SIGLEC9, TOX2, SDHAF4, ACTN4, PLAC8, ABCD2, CDKAL1, PUS7, FIG4, ACTR1A, SLC16A2, ACOT7, IQCB1, BLM, PDE6G, DCLK3, MST1R, SMAD3, CPVL, NWD1, CDH3, PDE6A, CTNNA1, RILPL2, RPS6KB1, CTNNA2, EDAR, ATP2C2, GMPS, FHL2, TEX14, RPS10-NUDT3, TGFBR3, SLC35F1, PTGIS, NXN, USP49, LOC400499, RAB28, GIPR, AP2A1, B3GALNT2, SCARB1, SEPTIN9, KDM4C, MINK1, ACVR1C, OGG1, CPAMD8, ZZZ3, EPC1, POLR1B, GRB2, TRPC1, TMCC1, BRIP1, ZNF724, RCN3, MAP4K1, MAD2L2, SEPTIN14, ZMAT4, HPN, INSR, PDE7A, MYRIP, MELK, ETV3L, KASH5, COPS7A, INTS15, SEZ6L, MCCC1, MFSD12, SQSTM1, ARL17B, KIF13A, KIFC3, FAM234A, PDE3B, SEPTIN6, SPPL3, FAM241A, NCOA3, MFHAS1, HIP1, ACSL1, UBTD2, RECK, PPP2R5C, LHPP, BTF3L4, STK10, PDS5A, GPR107, AHCTF1, KSR2, DOCK3, C1S, PRKCE, RIMS2, PRKCI, SMIM19, C12orf76, IHO1, CTNNBIP1, GOLPH3, ZNF429, C5AR1, AP1G1, TMEM266, FAM3A, MYH11, KCTD2, USP48, ARHGEF3, GON4L, MTO1, ZNF398, FMR1NB, NCAM2, SRGAP3, ESRRB, EVI5L, THRAP3, ORC5, EXOC6B, GTF2E2, GOLM1, SMAD1, ZAN, LIN52, ATP2B2, ACTR2, ZBTB44, DNAJB6, PDZD2, CARD11, KANSL3, PCBD2, SENP5, ELOVL6, CLYBL, ZNF766, SLC13A4, ADCY2, AVL9, ZNF611, CPT1A, ZNF500, TSC2, NIPAL1, DAND5, TPD52, RFC2, SNRPD1, LAMA3, USP7, NMNAT2, UVRAG, KPNA6, D2HGDH, PALS1, PARD3, AFF3, CD2AP, VDR, WDR70, LYN, BPIFB1, SPI1, NDUFB5, NFIC, TESK2, MYH13, TOGARAM2, PI4KA, SFI1, SMPD4, PEPD, TIPRL, KCNQ3, LRRC37B, ODF2, MINDY2, GALNTL6, SAMD14, H2AC6, ITFG2, PTDSS2, ZNF236, PPP6R2, BCL2, C16orf96, SLC17A6, TM9SF4, ADAT1, QRICH1, LAMA1, FGF14, CCDC9, ZNHIT6, GAGE1, INTS14, ECD, NLRP9, RTN4RL1, TPCN1, FTO, BSN, RNF126, LRRC4C, TACC2, PARP15, KLC4, ZNF845, NISCH, AKNAD1, CNTNAP5, ASB7, HHIPL2, MAP3K13, BCAS3, CDH1, NEGR1, ANKRD55, NSMCE2, MORF4L1, RXRA, FBXO11, PGAP4, LRRCC1, WDR44, DSCAM, LIPH, HERC2, STK38, SKAP1, TBC1D25, BBC3, RNF168, TECPR2, ANKRD24, FAF2, CATSPERG, RAB11FIP3, CMIP, MEOX1, NEDD4L, EAF2, PPARD, LHFPL6, RAD9B, PDCD11, CDK7, DNAJC12, SPATA7, GTPBP4, ADGRG5, GSR, TOP3A, SCAMP5, CDK12, PKN1, ABR, DLG3, ATAD5, GPR160, LRP11, CUX2, CLSTN2, KIAA0319L, SNRPN, PTPN5, RADIL, DNAJC5, PUM1, SLC71A2, TTLL1, TLE6, ARNT, COG3, MADD, CASP8AP2, RYR1, PRODH2, HPSE2, MAD2L1BP, CLASP1, NIPA1, FERMT3, TMED10, NLGN1, SIRT1, FXYD7, NVL, OSBPL2, FRMPD3, BCAR3, RBM47, SNX8, CLBA1, CDC123, UEVLD, FSTL5, GRIK1, SLC9C2, FAM178B, SLC8A2, MUC19, GARRE1, PPP1CC, GABRA2, DCLRE1B, CLSTN1, CRTC1, CIROZ, WDR76, ULK4, NLRP2, ZMYND8, PDE8A, CRYBB2, SMIM20, SGCD, GABPB2, ZNF573, RFLNB, ESR1, DNER, PACRG, CP, FBXL19, ARMC3, POLE2, PIK3C2G, BPTF, ARRB1, MKNK2, SMIM47, PPP2R5E, MBNL3, PALD1, MARK3, P3H2, USP54, INTS8, STOX2, LAPTM4B, VWA5B1, CACNA1A, HIF3A, NCOA6, NT5M, FBXO47, JADE1, EARS2, CIMIP2A, SLA2, AHR, TECR, ALDH2, TJP3, SERPINI2, AEBP2, LAX1, YEATS2, AJAP1, PAK1, JMJD1C, NR6A1, SPATA17, SH2D7, EEA1, ESPL1, ATP9A, MAEA, RPS6KC1, ADSL, NALF1, MCM8, POLE, VSX2, EZH1, RAF1, FEZ2, ASIC2, ADAMTS18, ACAP2, IGFBP7, TUBD1, SVIL, ARHGAP26, TNS3, ZNF85, CHD9, SPATA45, NMT1, ZNF19, ATXN7L1, RGS20, DENND5A, ZNF778, KIF13B, HRH1, CLMP, SIM2, CHRNA9, TEX11, ARSJ, GXYLT1, SCFD2, FIRRM, SIRT5, MRPL27, LRRC56, ATPAF2, FAM171A1, MACF1, UBR1, CHRNA6, RPTOR, LTBP2, ERGIC1, VPS72, TANGO6, NIBAN3, UBR2, FNDC1, ADAM22, MBNL2, KXD1, SGMS1, MTA3, ZNF90, GRK4, DNAI3, CALN1, EHMT1, ZNF83, ZBTB21, KANK3, NOLC1, STK32B, TNXB, MBD3L1, KLHDC1, OSBPL10, UBE2V2, CENPH, NSD1, FLAD1, SNX29, PAFAH1B1, PPIL3, ZNF585B, RHBDD2, CNOT10, PXN, CNST, KCNIP4, HECTD1, ATP10A, RNF41, CCDC81, UBE2G1, CNTNAP2, TIAM2, DNAJC17, SLC4A7, GINS2, ANO7, ZFHX3, KIAA0825, PFKP, MAP2K1, ENTREP2, R3HDM2, SRP9, SYNE1, HIC2, CCDC146, THSD7B, TBXAS1, BTBD7, ARID1B, CNGB3, SIL1, ABCC4
Column: 40246_2018_170_MOESM16_ESM.xlsx-combined_whole_genelist-Unnamed_5
Caption: and LIHC samples. SNVs recurrent in 4 out of 12 cases were detected for **16**  Table S12. List of genes harboring SNV mutations in B-N-P-T tetra sample cases. (XLSX 317 kb)

Paper: PMC6104001 (part 1 of 2)
